Paper: PMC7520004
Gene lists read by software from the paper's tables and supplementary files (Rummagene). Names were converted to human gene symbols, whatever the organism studied; row order is not kept.

Column: OMCL2020-8686248.nxml--Gene_name
Caption: cytochrome P450 family 3 subfamily A member 5 (CYP3A5), LOC107080643, and steroid sulfatase (STS) (**Table 8**)  Summary of DEGs involved in lipid accumulation0.04% quercetin/controlMTTPAPOA1PLA2G12BABCG5ABCG8SELENOIPLD1LPCAT3CD36STRADAPRKAB2TSC2PIK3R1APOA4APOBAPOC3SCARB1CYP3A5LOC107080643STSACSL4ACSL3ACSL5ADH1CCPT1A
Genes (24): ABCG5, ABCG8, ACSL3, ACSL4, ACSL5, ADH1C, APOA1, APOA4, APOB, APOC3, CD36, CPT1A, CYP3A5, LPCAT3, MTTP, PIK3R1, PLA2G12B, PLD1, PRKAB2, SCARB1, SELENOI, STRADA, STS, TSC2
